Paper: PMC4891972
Gene lists read by software from the paper's tables and supplementary files (Rummagene). Names were converted to human gene symbols, whatever the organism studied; row order is not kept.

Column: v1.xml-Table_1-DOWN-REGULATED_GENES
Genes (19): APOL3, E2F8, ELFN2, FMNL1, GINS2, HAS2, HTR1D, IL7R, KLF17, MCM5, MFAP2, RFX8, SCG5, SEMA6B, SLC38A5, SP140, STAP2, UHRF1, WDR76

Column: v1.xml-Table_1-Unnamed_3
Genes (18): AQP3, ARHGAP4, BFSP1, CLU, EFR3B, FAM222A, FLACC1, H1-2, H2AC6, H2BC11, H2BC21, H2BC5, ITPR1, MSS51, PROCA1, RNFT2, TLL2, TM7SF2
